Paper: PMC11244939
Source: Rummagene, which extracts columns of genes from supplementary tables. Genes are given as human symbols even where the study used another organism, and not in the table's order.

Column: nihpp-2024.07.01.601587v1.nxml-Table_3-CRISPR_Candidate
Genes (10): ARHGDIB, SRGN, LTB, SELL, TRADD, CD48, LSP1, SQOR, CASP4, TSC22D3

Column: nihpp-2024.07.01.601587v1.nxml-Table_4-CRISPR_Candidate
Genes (10): SERPINA3, SERPINA1, TNP1, MGP, PRG4, BMP2, RGCC, CD55, NEBL, HSPA6

Column: nihpp-2024.07.01.601587v1.nxml-Table_5-CRISPR_Candidate
Genes (10): EDEM3, CHI3L2, DIO2, TNFAIP6, VCAM1, SPP1, FAP, COL1A1, IGFL4, COL1A2
